Paper: PMC12627056
Source: Rummagene, which extracts columns of genes from supplementary tables. Genes are given as human symbols even where the study used another organism, and not in the table's order.

Column: fcell-13-1635862.nxml-TABLE_1-Gene
Genes (10): GTSE1 HJURP TROAP KIF2C PLK1 ESPL1 KIF18B RRM2 KIFC1 FOXM1

Column: DataSheet1.docx-6-Gene
Genes (10): SGO1 NUSAP1 ARHGAP11A MKI67 ESPL1 KIF18B PLK1 HASPIN CDT1 KIF11
